Source: Rummagene, which extracts columns of genes from supplementary tables. Genes are given as human symbols even where the study used another organism, and not in the table's order.

Genes (7): DYRK1A LMNB1 ITGB8 ZNF367 GLCCI1 ARID5B SEMA6D
Column: oncotarget-07-10827.nxml--Gene_2
Caption: We ranked all the nodes' topological features of the network. We listed the top **1**  The top 10 genes in degree, betweenness and closenessSLC26A4-AS1RP11-344E13.3ITGB8SEMA6DARID5BLMNB1GLCCI1ZNF367MAGI1-IT1DYRK1A

Paper: PMC4905442
